Paper: PMC7408403
Source: Rummagene, which extracts columns of genes from supplementary tables. Genes are given as human symbols even where the study used another organism, and not in the table's order.

Column: v1.xml-Table_1-Protein_Name
Genes (15): ABCC4, SLCO1B1, SLC22A8, SLC2A2, SLC10A1, SLCO1B3, ABCG2, SLC47A2, SLC22A12, ABCC3, IGF2R, ABCB11, SLC15A1, SLCO1A2, SLCO2B1

Column: v1.xml-Table_1-Gene_Name
Genes (20): SLC22A6, ABCC4, SLC22A2, SLC22A1, ABCC1, ABCB11, SLCO2B1, SLCO1B3, SLC2A2, SLC22A8, SLCO1A2, SLC47A1, SLC2A1, ABCC2, ABCC3, SLC22A12, SLC47A2, ABCC6, SLCO1B1, ABCB1
